Paper: PMC9647015
Gene lists read by software from the paper's tables and supplementary files (Rummagene). Names were converted to human gene symbols, whatever the organism studied; row order is not kept.

Column: Table_4.xlsx-Cor-P_value-Table-S4_Association_between_the_expression_of_cuproptosis-related_genes_and_the_tumor_microenvironment_in_pan-cancer; Table_6.xlsx-Cor-P_value-Table-S6_Association_of_the_expression_of_cuproptosis-related_genes_with_TMB_MSI_and_tumour_stemness_RNAss_and_DNAss_in_pan-cancer; Table_3.xlsx-SheetName-Unnamed_1
Caption: the scores in most human cancers ( Figure 8 ; details are provided in **Table S4**)  Association between the expression of cuproptosis-related genes and the tumor microenvironment in pan-cancer  Click here for additional data file
Genes (13): ATP7A ATP7B DLAT DLD FDX1 GLS LIAS LIPT1 MTF1 NLRP3 PDHA1 PDHB SLC31A1
